Paper: PMC8142638
Gene lists read by software from the paper's tables and supplementary files (Rummagene). Names were converted to human gene symbols, whatever the organism studied; row order is not kept.

Column: 12915_2021_1025_MOESM1_ESM.xlsx-Hypoxia_MCF-7-Differential_expressed_genes_in_Hypoxia_MCF-7_study
Caption: We refer to these groups as overinduced and overrepressed genes, respectively (Fig. 2, Table S**1**)  Additional file 1: Table S1. Differentially expressed genes in the five investigated G9a stressor datasets
Genes (1912): GJA9, PDGFRL, RNF19B, NUCB1, ZDHHC12, NKIRAS1, INHBE, KLHL26, PHF11, RMND5B, TTC23, RMI1, NHP2, ACTRT3, PMS2, RAB15, GRB2, ORC3, RRP8, GCAT, WDR19, ANTKMT, MCUB, HACD3, SLC25A23, MAFK, ACKR3, ICAM3, IKBIP, SRSF2, RNF146, MAPK3, PRELID3B, XRCC1, KCNJ4, DGCR6L, HNRNPK, USP13, VWA8, NSL1, GRB10, PRSS2, XBP1, NUP188, GABBR1, ADAR, E4F1, SQLE, SLX4IP, KRTDAP, SENP3, GAA, CYB5B, ERICH1, NIPSNAP1, RALGAPB, ATP7B, SOX9, DNAAF10, PABPN1, POF1B, FBL, MTX1, MECOM, ABHD2, SOX2, RNF213, DNAAF5, NUCKS1, BLVRB, WDHD1, SPATA20, SCARB2, CDC16, SSC5D, SRSF3, PHLPP2, NSUN5, CHIC2, JMJD4, ERN1, AP1B1, ZNF784, UNC93B1, OR2A42, CDK20, SLC2A8, PIGC, GNG12, PIDD1, CAPN1, ZHX2, RNF38, ZNF792, SLC25A29, MAML1, CCNJL, PRRG2, AK4, TRAP1, PFAS, UBXN2B, MATN2, TRAK1, WWP2, CENPE, ERI3, ZHX3, MLLT6, MAP4K4, PTPA, COL22A1, INHBB, ZNG1B, TMEM40, TGIF1, CSNK2A2, UBTD2, LAP3, SETMAR, CYP19A1, GPD1L, TRUB2, NET1, MUC5AC, PTGES3L-AARSD1, IFT38, NCAPG, RNF25, OGT, KAT2A, NAAA, ELP6, MID2, CEP83, TRAPPC1, UBR4, LMNB2, TSEN54, SMARCD1, RPS6KA3, HEXIM2, SMPD2, FGD3, FRYL, TRIM27, C1orf53, CTNS, ACAD8, ZNF837, PDPR, LIAT1, OXTR, GOLGA7, TCTN3, FDPS, RTTN, CENPT, RFC3, SURF6, RALGPS1, MLST8, PPFIA4, SPRY4, EFHD2, MED16, TMEM79, CPEB1, KATNB1, OCEL1, WARS1, DDX42, PPP2R2C, DECR2, HOXC6, APTX, ARHGAP35, ARPIN, ZNF525, MRPL17, CCNA1, POMGNT1, BTBD2, SGSM2, SLFN11, MTHFD1, EXOSC2, SYS1, TYMP, NEDD9, ZC3H12C, SLC25A10, SPECC1, ZFX, OR8B12, ARHGEF39, ING5, C1orf74, SEC22C, CFL2, CYB5R4, ERCC6L, TVP23B, ATN1, GLMP, CXADR, DDX3X, MRPS34, SERTAD1, AGK, RBM45, MCRS1, CORO2A, DNAAF11, PIGX, UTP14A, DBN1, MON2, DCTPP1, WDR24, YPEL5, ATAD3A, FAHD2B, IFI35, IER5, CCT8, DNAJB6, NGDN, CSNK1D, BROX, NDUFA7, LRRC8C, CDC42SE1, TXNRD2, MCM7, PHF20L1, UBE2D3, KMT2C, RBM14, TMEM256, TIMP2, SLX9, FAHD1, WASF2, CEBPG, LRRC45, SRI, P3H4, DHRS7, STAT1, CTDNEP1, DPP3, ACSL3, FAM50B, ZFC3H1, AGR3, ZMYM2, HTRA1, WDR81, TIMMDC1, RUSF1, PAK4, UQCC5, NDUFS7, PCF11, THNSL1, MTR, METRNL, ERBB3, HSPB1, NCOR1, MLPH, IQCN, RALGAPA1, GATB, RARS2, SHC1, MEGF6, CCM2, TMEM217, TOP3A, RPA2, CEP131, CROT, STX16, LAMA5, ZNF630, SGK3, DDR2, GPN1, COL4A1, MORN2, GPR75, FOXRED2, TOMM40, TMEM154, OSBP, GAPDHS, POLD2, SMIM14, MRPS14, RNASET2, PAICS, POLR1B, C5orf22, ADISSP, NFAT5, RRP15, CCDC106, GEMIN4, ATRIP, ERP29, HYAL1, TFB1M, HCLS1, RYK, ACAD9, PCBD1, OXLD1, INTS11, TMEM219, MMD, MUC1, FZD7, ZSCAN5B, PEPD, MAP2K4, ISOC2, CDT1, LRCH3, BRAT1, ELP2, RTN2, IGFLR1, KCNMB3, SACK1B, TSR2, UBE2D4, RNF24, ATPSCKMT, MNS1, CCDC6, KEAP1, GLOD4, CCDC17, GID8, SHPK, EEF1AKMT1, ZNF428, SERPINA5, LDHC, SCD, ANKZF1, CHMP6, MDP1, DCTN3, NR2F2, GATA2, FXYD3, BMF, STXBP5, HEATR6, GALK1, TMEM63A, ZFAND6, TCIRG1, EEF1D, TMEM144, MTA2, MND1, ADAM15, ZMIZ2, ZMIZ1, NOXA1, PLAC8L1, RNASEH2A, GAL, SAR1B, ACP2, GLG1, MATK, MGAT4A, SAE1, FAM209A, DHRS4L2, TERF1, POP7, SLC35C1, BSCL2, DIO2, FRY, RGL2, BTG3, NXF1, TNPO1, ZNF143, STK35, ATF2, SKA3, MYEOV, RASAL1, KLF13, DNM1L, PLXDC2, CCNQ, AKAP10, CLASP2, PRAG1, FNTA, ZFHX3, SLC25A11, LZTS2, TTC12, ADCY1, PIGW, BEX1, CCNB2, TMEM231, ARID3B, LRPPRC, GUSB, TGM2, EFCAB11, RAB11FIP3, SIVA1, IFT70A, S100PBP, ADCY3, IFT25, MKRN2, EXOSC9, HACL2, ILF3, SPDEF, MOV10, HECTD4, HCRT, LRRC26, C2CD4B, RITA1, TRIM7, ACOT7, NCEH1, SMTNL1, ETV5, CEMIP2, IFNAR2, RBM38, ARIH1, CDK5, RPS2, ZCCHC7, FAAP100, TMEM87B, SH3BP2, C17orf58, IGFBP5, MOCS1, RPUSD2, LMTK3, EDEM1, SH3BGRL2, ZFAND3, METTL26, RFFL, ATP23, ICAM1, PANK3, JMJD6, POLR3H, PCID2, ABCA1, SDK2, UCP3, USP6, CFAP298, ROGDI, GPAM, ELK1, POLR3A, CSRNP2, STARD10, TADA1, NR2C2AP, RAD51AP1, CTNNAL1, BMAL1, RFX1, NTHL1, PCYOX1, STAP2, STRC, THNSL2, REX1BD, RNFT2, MIDN, EXD2, ISCA1, IVNS1ABP, UBE2Z, INKA2, MIPEP, KHDRBS1, CYB5R1, TUBG1, BLM, HAUS4, SUV39H1, TAGLN2, PPM1F, PRPF6, ZBTB34, REXO5, AP1S2, CSNK1A1, DUSP16, POGLUT1, TGFB2, NXNL2, C3orf70, ADAP1, COL18A1, SRFBP1, DVL2, IP6K2, HPCAL1, AIF1L, ZBED5, TFAP4, CDCA7, WDR47, RAMP3, B9D1, ATPAF1, FASTKD3, FOXP1, SWT1, H2BC21, SLC12A2, FERMT3, ERGIC1, LRP8, CALB2, GOLGA5, GMPS, PABPC4L, PRORP, TPRN, MGAT2, FAM193A, MTMR14, BBS1, CLDN24, WRAP53, AVL9, BORA, PLIN2, ENOX2, CALCR, BRD3OS, NRARP, PFDN4, ECHDC2, SUOX, ANO6, PPP2R2D, DCAF11, GTPBP3, CAPN8, PRSS21, DHFR2, SNX1, RBM47, DSN1, TSC22D3, CSTF2, CRYZ, CCSER2, VPS37B, CITED4, MORN4, FAXDC2, NLE1, EBPL, ACAA1, HS6ST2, PAN2, JUNB, RBBP9, STAU2, PRIM1, BEND3, ACAP1, RCE1, CHLSN, EIF2AK1, SIGMAR1, HYLS1, GCSH, PHOSPHO2, APBB3, CHMP4B, NCLN, GNB1L, PEX10, UBE2T, CYTH1, POLA2, ACLY, GRB7, PRMT6, A4GALT, BTG2, MYL5, SMIM43, TMX4, ABHD11, FBXO7, LTB, ALMS1, ESPL1, COQ6, IL32, DFFB, GCNT1, CARHSP1, CENPB, CA12, ADAM17, ADNP, PALM, PRR14, AGAP1, ZFYVE21, NUP153, MANEAL, TMEM141, JMJD7-PLA2G4B, MKKS, ITGAV, ZNF816, FANCD2, CCNP, RPUSD3, PRR15L, CDC14B, GMPPB, ZDHHC24, MINDY3, VCX, CDK10, FRMD8, PSMB10, ITPR3, PDHB, SCN8A, MYOF, MMACHC, TEX264, PRRT3, XYLT2, SP2, MRTFA, LMNA, STMN4, LPCAT3, ALDH9A1, GCC1, NPAS1, CALM3, CHST3, MAPKAPK3, NOP9, MVB12B, CRK, LZTR1, ZCCHC18, CRIPTO, CDCA4, RIOK3, BRPF3, MRPL40, FAM120B, NSMCE1, TRAM1, SNU13, EP400, RAB27A, SELENOS, PRRT2, MAD2L1BP, PPIE, RRM1, TRAPPC12, IMPDH1, LIAS, WDR20, SH3GL3, STARD5, TBX2, CDC25C, CLIC3, BMPER, FGGY, ATP6V0E2, ERCC8, PLGRKT, TMEM106C, PNRC1, NPTN, CHTF18, POLR1G, GLT8D1, QSOX2, CINP, HMGN5, WDR41, INCENP, CLK1, PLEKHA3, GGPS1, WTAP, ITGB4, TMEM97, TEAD4, NHLRC2, DCUN1D3, RNF103, SLC30A3, PPP3CB, NHERF1, CTNNB1, TLE4, HOXA10, LSM2, BRICD5, PSMA2, UBR3, ANXA5, SPDYA, MED11, UNG, FAM89A, TJAP1, USP24, THOP1, FN3KRP, CNIH2, RABL6, MPC1, FAM228A, ABITRAM, CHEK2, CPSF4, CENPX, ZC3H12A, DAGLA, ASTN2, MCM2, CREB5, TMEM45A, CEACAM1, MAP4K2, HMMR, EPHX3, FIBP, NDUFA6, GUCD1, ANXA2, TMEM218, SERPIND1, KIAA0513, MCM6, BMP5, IFI27L1, CLEC4A, PPP1R9B, MEX3B, HAUS8, MOCS3, ANKRA2, DNAL4, DENND6B, MGAT4B, AKT1, REEP6, CRELD2, CHST12, NARS2, NUDT6, CERS5, NDFIP1, CCDC24, SETDB2, NAMPT, CAPNS1, G6PD, MB, MCL1, CHRAC1, RELA, RBM33, RPL10, YME1L1, TMEM70, CDK5R1, USP11, NCKAP5L, MRPL55, SFXN1, NAT10, FBXO9, GUCA1A, DEDD2, CDC45, HMGB2, COA1, BACH1, PHETA1, EI24, RACGAP1, TNFRSF12A, CNPY4, GCOM1, MRI1, DCLRE1A, AHR, SLC16A3, UGT2B17, COMMD4, HAUS1, CRCT1, B3GALNT1, BBS4, CYP2R1, BCL7B, ATP5F1A, GUCA1B, KRAS, ANAPC10, ATP6V1B2, TYW1B, CA2, DNMT1, NUMB, SMIM22, SGSH, NUP214, RRM2B, DEF8, CAMTA1, XPOT, NOL6, OSER1, HIRIP3, FANCG, PARPBP, RHOBTB3, ADCK1, PTCD1, ACOT4, HMBS, TANC2, JADE3, CWF19L1, SORL1, SLC25A15, RBM12, NUDT2, HYOU1, CES2, TSR3, FARS2, RIOK1, RHOG, OSR2, RCC1, RALGDS, ZSWIM3, NABP1, PARD6A, ELOVL6, FBXO30, NCAPD3, RYR1, APP, ELF4, PIGS, PPCS, CD99L2, WDR18, OGFOD1, COASY, NUDT1, TCEAL4, CLDN3, SMYD4, UROD, BRWD1, LSR, FASTK, WWOX, HOXA5, SPEN, ZNF544, RIMOC1, MSRB2, AZIN1, ZNF280D, IL6ST, AP4B1, SFXN4, QRICH1, RAD51C, ADSL, ARFGEF2, ENDOG, PLA2G10, STX1A, SYCP3, QARS1, AARS2, PMPCB, GSKIP, TTC5, RRP7A, CTSK, NUP210, IL18RAP, ATF3, MRM2, USP30, IFT43, CDC42EP3, IKBKG, CFAP119, ZNF274, ING1, ALAD, PRPH, CAMKK2, TRIP13, TSEN15, PDE7A, GNRH1, RO60, PANK1, HOXC11, CENPS, HSPA13, THOC3, SCAP, USP32, TRAF3IP2, SRSF7, EYS, GON7, FANCE, PITPNB, ANKRD16, FUCA1, GALNS, FAM185A, CHAF1B, KCMF1, PRR5, ERLIN2, SYNE4, ANTXR1, POLR1E, SLC26A1, HINFP, TAF10, MMP9, POMT1, HDAC11, ZNF839, LMBR1, OLAH, RAB9B, PIGU, TM4SF19, CDKN1A, ALG13, BEX3, ATP8A2, CUEDC2, KAZN, GALNT6, PTPRF, ANXA8L1, ANKLE2, MRPS18A, AP3S1, LAMTOR2, ALG8, RTL8B, LRRC43, EFR3B, SENP2, DOK4, KLHL9, CRY1, DDX46, SATB2, FAR1, PCSK7, MAST4, GPS1, GMCL1, ARL4A, NFKBIB, FYTTD1, TRPM4, STAMBP, HM13, LAMA3, COL11A2, CIPC, NT5C2, SPC25, DYRK3, ZNF624, STARD13, TESK1, ZNF467, HNRNPR, PPT1, DCAF4, MEMO1, ARID1B, CLINT1, DYNC2I1, TMBIM4, TDP1, MGLL, COG7, PIK3C2B, TCTN1, KPNA5, COLGALT1, P2RY2, AKIRIN2, EIF1, SDC4, PGAP2, IGFL3, BAMBI, MAP10, POLR3K, AKIP1, FLOT1, SF3A2, SNRPA, KDELR3, RBM34, NR1H3, MAP2K3, SIDT2, TIPE1, C21orf58, ZGPAT, DMWD, ITGB1, PPOX, KLHDC4, HES6, AKR1A1, SETD4, HMGCS1, MTSS1, MAF1, EEF1A1, ZNF480, FEN1, BORCS7, HAPLN3, URM1, VAV3, OGFOD3, NOP58, GCK, LRR1, SPAG9, ZMYM1, FAM3A, ATAD1, GOLM1, PRXL2A, SON, IL33, GCA, TSEN2, EID2B, ALKBH4, PEX11G, MZT2A, ZWINT, DDIAS, SLCO4A1, UBAC1, TPX2, HS3ST3A1, THEM4, TTLL12, PMM1, INO80D, CAMTA2, GAS6, CXXC5, TMEM238, PPM1A, LMCD1, EVL, GINS2, DENND1A, ZYX, VRK3, CNN2, PPP2CB, OIP5, PCDH7, RAB4A, ADSS2, MAP3K6, DOLK, APRT, ISOC1, PRMT2IP, ALDH6A1, ZNF75A, PLPP6, EPHB6, KIF15, COMMD10, FREM2, RCAN1, MYH3, EFL1, CCS, FNBP1, CNNM3, BZW2, C7orf25, CLDN15, RAB24, NMNAT1, PRDM10, D2HGDH, AMT, GTF2H3, NPIPB5, ZBED4, TIMM8A, PLEKHS1, HIPK3, NTAQ1, TBL1XR1, WFIKKN1, PRSS23, PGBD4, GMNN, SLX1A, SLC39A3, PJA1, NUDT7, PTPMT1, BRF1, WARS2, LRRN2, DNAH12, SNRPA1, NAGPA, HEBP1, HADHA, SMAD3, RGS20, KDM5C, DAXX, CASP2, OLFM1, CMTM4, DHRSX, TAGLN3, TRIM45, TEX19, ELK4, GPNMB, TSC1, C1orf216, RNGTT, PHKG2, KANK2, CYB561D2, ALDH16A1, RAPGEFL1, TPCN2, PTPRU, GFPT1, TGFBR2, THYN1, DBI, ABTB1, PDSS1, CETN2, PHF19, MYPOP, BRIX1, CADPS2, UROS, RACK1, WDR12, SYNJ2BP, F12, GRTP1, NAA15, NAA38, GEMIN8, RNF135, GGCX, CENPN, RMDN3, SLC12A9, ANKRD6, TMEM165, NTMT1, RUVBL1, TBCB, PPIL3, BCO1, STAT2, AK2, DCAF16, MCM5, CERCAM, MACROH2A1, NTPCR, AIFM1, NELFE, VDAC3, UBTF, ENDOD1, SEMA4B, TMEM150C, LLGL1, DDX19A, ARHGEF2, MCEE, PLLP, MPZL2, AHCTF1, TIPIN, SLC7A5, IGSF1, ARID5B, ADGRF4, HNRNPA0, RIN2, POC1A, EIF1AX, BCL6, PFKFB4, ZBTB20, CAMK1, PTPRA, LFNG, BBS2, GFRA1, RHEBL1, SOX3, MTIF2, LEO1, VHL, POLG, TRIM15, RPP40, SLC29A1, DIDO1, SORD, SEPTIN9, MON1B, AAAS, SIRT5, CDCA3, HLA-A, SLC35E3, COA3, INSIG1, VAMP4, IL11RA, ALDH7A1, TMEM50B, ACOT9, TIMM22, POLR2I, PNISR, C19orf12, CCDC93, LSM14A, MANSC1, NUP50, PTGS2, UQCC2, LRRCC1, ADAT1, SLC25A20, YY1AP1, S1PR3, MRPL16, PAK1, MICOS13, ETFB, TMEM14A, TMEM160, CAPS, RTN4IP1, ST6GALNAC2, PA2G4, ZBTB5, RPS6KB2, PRCC, ARL5A, PTGES2, C1GALT1C1, DTNA, ZNF33B, TEX2, HPRT1, CYP2C8, CCDC121, CSNK1E, GYG2, NSUN4, LRWD1, SUMF2, MED27, PNKP, NCBP1, CAVIN4, MCM10, PPFIA1, PLAUR, KIF14, SKIC2, ZMAT3, LY6E, REEP5, ANKRD33, SLC30A1, COPS7A, NGRN, SPPL2A, NASP, NDRG2, PCP4, CYB5D2, ZNF362, MYO16, SPACA6, CCNB1IP1, BOLA3, DPP7, NBPF9, MLKL, KLHL42, SERPINA1, GEMIN6, ROMO1, PPT2, TBC1D13, EMC1, ALKBH6, RMND1, TEDC2, JARID2, AFTPH, OSBPL7, CIAO2A, USP34, UQCC4, HOXC8, PACSIN1, LRRC20, MARCHF2, FGF18, GATAD2B, MGME1, MRPL13, TXNDC11, DCAF6, MRPL43, DPY30, H3C7, TIGD5, RAB3IP, EBAG9, IL18BP, ERCC6, MCM3, CIRBP, PCDHB2, GSTZ1, COL5A1, PGR, NPRL2, PIK3R2, STMN3, NSMCE4A, SCRN1, RASSF1, KLHDC3, TLK2, CYBA, SMIM10L2A, ASTE1, STAT3, ADARB1, LARGE1, SMYD3, CHURC1-FNTB, KLHL28, RAB27B, CD276, FSCN1, FOXK1, SRP9, PRKCSH, SLC25A42, COMMD9, FBXW9, LACTB, KLK6, EP300, DCDC2, STEAP4, NAGLU, HAPSTR1, PEX7, GNA12, FHL2, FDFT1, ALOX12, LRRC1, GIPC1, DNASE1L1, DUSP6, LYPD1, NPIPB12, CCNYL1, ADAMTS19, TTC38, C9orf40, DUS2, CYREN, PBK, TRIM29, DSCC1, TAPBP, POFUT1, CBLL1, LRP5, EARS2, HERPUD1, ZNF174, CDK2AP2, TUBG2, FKBP1A, SFN, HEMK2, XXYLT1, SPMIP6, KRT81, GEMIN2, PEX16, AMFR, COG2, CHST15, ZNF3, KRT19, ANKRD46, SLC20A2, PEA15, ANKRD23, PYM1, PEMT, S100A16, MRPS26, NDUFS8, SURF4, FAM168A, ATP2A2, PNPLA6, HPS6, KRT13, FRMD6, TNFRSF10B, S100A3, SMIM1, YIF1B, RXRA, HPS3, CMBL, BTBD1, BRD8, DSCAM, LIG1, USP1, RBKS, MAP2K7, ATXN7, SLC44A1, INPP5K, PKP3, GALE, B4GALT7, TFG, SLC2A4RG, TRMT1L, EEF2K, FUBP3, RAI1, RFC4, SMAD6, OSBPL1A, DNASE2, ARRB1, ARL2, COG3, SLC44A2, CLIC4, ABCB9, NUDT22, BCL2L13, TCEA2, TGFBRAP1, LRRC51, OTUD4, ATP2A3, CTC1, CRACR2A, EPM2AIP1, ECI2, METTL1, HIVEP3, WIPI1, PRMT1, UBQLN1, MAP3K7, GSTO1, EHMT2, SMS, BRI3BP, ZBTB42, PRKCZ, UBE2E3, SFXN2, LGALS9, TIPARP, MAPKAPK2, SKP2, DMKN, MYO5C, TMED5, PAQR4, NFKBIZ, MGMT, RGPD2, KHDRBS3, NFIC, SLC66A3, LYPD6, GATA3, SUN1, MTARC1, ATIC, THEM6, SNRNP25, BOLA2B, OARD1, KLRC2, PARP6, GLB1, BRCA1, FANCI, ZNF169, LIPG, PMVK, BASP1, TAP1, NUP62, PHF1, PBRM1, SNRPB2, ARHGAP39, DCAKD, STRBP, ADGRE5, SRRM2, ACACA, MTPAP, TAS2R10, NDUFAF3, PIGQ, ACSS2, CPLANE2, SPINT1, KIF23, MRFAP1L2, SEPTIN5, SLC10A3, PCYT2, UBE2I, SAPCD2, DLX3, METRN, GSTO2, SHB, CXXC1, POLQ, GJB7, KAT14, FILIP1L, JADE1, NEIL2, TRERF1, PRPF19, AGMAT, COL28A1, HYCC2, VPS26B, ZNF823, ILDR1, AUH, SRSF10, VAV2, EEF1B2, ZNF74, HCCS, KLHDC2, TMEM116, CPEB2, SLC24A3, PNPO, KIF22, MBD1, ZDHHC18, GLIPR2, ADGRG6, WDR5B, PIK3R1, SMAP1, SSBP4, RAD54L, FZD1, RYBP, PAPSS1, ACER3, DHCR24, RABEPK, PROSER1, DMAC2L, FCSK, PTTG1, WFS1, L3MBTL2, ERBIN, E2F2, COXFA4L3, ACBD6, KLHL8, CREBBP, MACIR, ALOX5AP, MEAK7, TSEN34, DNER, PDCL, PREX1, SLC9A2, ETFRF1, TBC1D15, CTPS2, SIL1, LAG3, GPRIN1, MTMR4, BNIP3L, CGGBP1, KLF6, KLHDC8B, ZFP69, MRPS5, AGTRAP, RNF20, BAG6, DICER1, TRAPPC9, ANAPC7, TANK, CANX, CEP41, PIP4P2, POLE2, BCLAF1, MTIF3, DNAAF19, SLC2A10, SEMA4C, GCLM, RFC2, DHRS4, PTPN4, GMPPA, ATP5IF1, CENPP, PATL1, BEX4, CNTRL, CNOT4, RRAS2, GRAMD4, CLK3, ABCA3, TRAPPC2L, NSDHL, ANAPC4, GCDH, BIRC5, LHX2, SETD2, UPF3A, TMEM164, CYB5A, EIF4G2, TMED2, MALSU1, LXN, INF2, NOP56, MESP1, TMEM26, ZDHHC13, RAC1, NUMA1, YBX2, PIGM, RFXANK, DOP1B, CCDC34, EIPR1, AOPEP, RGPD8, SLCO1C1, SKP1, TAB1, MYB, TSKU, CTU2, GTPBP6, CLDN23, DOCK6, MSH6, EEF2KMT, SCAMP2, GATD3, SLC45A3, COA5, CAV2, PRNP, SPC24, ADGRL1, LRFN3, RBM4, H2AZ2, PAQR6, AP1G1, TMEM126A, CCNE1, SUMF1, CBL, CWC15, ADORA2B, ELP3, BDP1, EHD4, ZNF704, ASCL1, NAB2, ADSS1, AMDHD2, ZNF773, DTX2, TRIM16, CYP4F22, RBPJ, KHK, PRXL2C, FAM219B, C2CD5, CDCA2, ATP6V0D1, NIT2, PKP4, AKIRIN1, PTK6, OPRL1, PACSIN3, FBXO11, IDH1, MMS19, FEM1B, AKAP17A, RIDA, CPT2, NCKAP1, HSDL2, CTSH, NNT, TCP11L2, TIMM44, RFC5, BZW1, DCXR, TPM1, TIMP4, BCL3, KICS2, PPIH, HENMT1, CORO1A, ESR1, DDX51, SNRPD2, MRPS27, PPP1R18, TRAPPC6A, NR3C1, ZBTB3, MBNL3, LONRF1, TAMM41, UPP1, ARHGEF5, KLHL5, CCNC, FANCB, NOS2, MDM4, SDCBP, SYTL2, LUC7L, PCED1A, IQCK, SLC4A7, SLC35H1, KLHL22, MLH1, SMC2, UCKL1, NOX3, RINL, FAM168B, ACHE, NR4A1, PTPN6, HIBCH, NDUFA13, MSANTD1, MAP1S, ELOVL3, TACC3, SP1, MTUS1, JTB, ELAPOR2, MPPE1, FAM171B, DBNL, RAB31, EPN1, DPH5, TOR1AIP2, TRPT1, TMEM150A, POLR3F, TNK2, ST3GAL5, CSPP1, GNPTG, HIBADH, HACL1, CASK, VAX2, CNPPD1, ARV1, CLN6, POLR3GL, RTN3, RP2, KRIT1, ABCC2, DNAAF3, DIAPH2, GBP2, MRPL18, ATL2, MT1A, DLAT, ARHGAP30, HNRNPD, CEP78, TMEM179B

Column: 12915_2021_1025_MOESM1_ESM.xlsx-Hypoxia_MCF-7-Unnamed_1
Genes (1912): SPINT1, BMPER, RAD51AP1, EFHD2, BCO1, MAP2K4, PEX10, BMAL1, STAT1, DHRS4, BEX4, MCM10, UQCC4, TMEM126A, BIRC5, TMED5, ZNF624, CXXC1, MYL5, EBAG9, RNFT2, MANEAL, B9D1, ARPIN, OTUD4, PIGQ, TAGLN3, RAD51C, CCDC6, CA12, MOCS1, DUSP16, MZT2A, NRARP, PARPBP, ALAD, SMYD3, SGK3, ACKR3, SHPK, STARD10, LRFN3, CCNP, FAM89A, NDUFS7, MBNL3, FRYL, TIMP4, CIRBP, OXLD1, HIVEP3, NOXA1, PKP4, ABCC2, PITPNB, ARID1B, MBD1, CNPY4, ETV5, EEF2KMT, ZMAT3, SELENOS, ALDH6A1, TMEM150A, REEP6, RPUSD2, EIF2AK1, FXYD3, ELK1, MACROH2A1, ZSWIM3, MEX3B, POLR3F, IGFL3, C17orf58, G6PD, WARS2, GJA9, DCAF6, SLC39A3, SKA3, CENPT, COA3, RALGPS1, REXO5, SPACA6, EXOSC2, TACC3, POLR1G, CAMK1, HACD3, ZGPAT, SEPTIN9, PEMT, LAMA5, ANXA8L1, SRFBP1, ANAPC7, MIDN, MYEOV, TESK1, BRI3BP, MRTFA, TMEM238, BTG2, HAUS8, ARHGAP30, IER5, MRPS5, HSPB1, WDR19, LRRC8C, DVL2, DOLK, DCTN3, OGFOD1, EPM2AIP1, FBL, SWT1, MRPL55, CBL, TOP3A, MRI1, ATP2A3, KCNJ4, TRIM7, PRELID3B, PGBD4, EPHB6, ROGDI, NSMCE4A, RRP15, LIPG, TNFRSF12A, NUP50, SH3GL3, STARD5, CNNM3, INHBE, ARRB1, TTC38, LYPD1, PALM, SOX9, WTAP, MMP9, MKKS, ITGB4, RPA2, DDX19A, PRPH, IL11RA, SP1, ANXA2, HIBCH, GAL, RNGTT, DGCR6L, PHF1, SPATA20, ERCC6L, PIGM, SCD, C9orf40, HINFP, MCM2, EXOSC9, GOLM1, HMBS, TIMMDC1, CHMP6, KAZN, THNSL1, NASP, OSR2, NPIPB5, ABHD11, C1orf74, FGD3, ERICH1, IL6ST, CRK, UPP1, TTC12, PBK, ZBED5, NDUFS8, SENP3, MAP10, WFIKKN1, SYTL2, TTC23, POLR3K, ZFAND6, BCL7B, GSTO1, KIF22, PRMT1, BRAT1, ELK4, POLR3GL, HNRNPK, SON, NTAQ1, NR4A1, HACL1, CHIC2, NAB2, DFFB, EIF1, H2AZ2, DCLRE1A, CFAP119, ADNP, AKR1A1, ZMYM2, PHETA1, MAP3K7, NUMB, RBBP9, MTMR4, CALB2, CCNB1IP1, TLE4, OSER1, CENPX, SRSF10, TSR3, TGIF1, ACACA, ADGRE5, TAGLN2, COMMD10, ITGAV, SRSF3, P2RY2, VHL, BORA, NUP62, ZNF362, TSKU, NUMA1, RTL8B, ZNF169, CCT8, DBNL, RARS2, DIDO1, CLASP2, RNF213, TFB1M, SERPINA5, SPAG9, EPN1, CTNS, GFPT1, EEF1A1, NBPF9, CREBBP, CENPE, ANTKMT, SLC12A2, RBM34, FAM120B, DNAL4, AP1G1, TMEM45A, RTN2, HLA-A, ATXN7, KLHL26, BZW1, CDC16, PIGW, LMNB2, PBRM1, KLHL9, VAX2, ZBTB34, MRPS26, ANKRD6, WDR24, VAV3, RBM4, SPDEF, ZFC3H1, RHEBL1, LRPPRC, SEMA4B, ST3GAL5, KRTDAP, HSDL2, TMEM160, COQ6, SDK2, ZNF3, URM1, PEX7, NOP56, NHLRC2, TNPO1, D2HGDH, KLHDC4, IDH1, ACHE, KAT14, CNN2, GPD1L, ERBB3, PTPMT1, INPP5K, EEF1AKMT1, NHP2, CDK10, BMF, RNF146, PDGFRL, HOXC6, GIPC1, TMEM165, NDUFA6, IGSF1, SMIM43, NUP188, HECTD4, RBM47, SETD4, CD276, CCDC34, MEAK7, HYCC2, PIGS, PATL1, ATAD1, C3orf70, PANK3, ADSS1, LY6E, RTTN, ACAA1, LSM14A, HEATR6, IL18BP, SLC10A3, BOLA2B, TRAPPC9, CCNJL, ACBD6, NEIL2, FDFT1, DDR2, MAD2L1BP, PACSIN3, TCEAL4, UBE2Z, MRPS18A, APP, INTS11, PJA1, TMEM79, PCP4, ZNF823, RBM12, PROSER1, CTNNB1, HEBP1, HCLS1, SLC30A1, CAPNS1, LXN, XXYLT1, CAPN1, MDP1, GLT8D1, KATNB1, ZSCAN5B, DDX46, FBXO11, ANKRD46, BTBD2, PLEKHS1, CMBL, SIVA1, SOX3, TRAPPC6A, OLFM1, DNAJB6, TMEM26, DNASE2, ATP7B, DCUN1D3, GCA, COA1, TRAM1, ATF3, RFC4, TMEM63A, CTU2, ABCA1, SUN1, ALG13, CLIC4, FBXO30, AKIRIN2, ORC3, TRIM16, MLPH, E4F1, DYNC2I1, NUDT2, GCOM1, SUOX, GPN1, PLEKHA3, TPX2, HYAL1, KLHL42, ADSS2, TRIM29, NFKBIB, CSNK1E, DLX3, UPF3A, B3GALNT1, SETMAR, LIG1, GNB1L, INKA2, USP6, RMND1, SFXN4, CHRAC1, VDAC3, RUSF1, SLC2A8, NCBP1, RGPD8, ERCC6, MTIF3, DMAC2L, CNTRL, CHST12, ZDHHC12, RBM38, POFUT1, SMPD2, UQCC5, SNRPA, ATL2, GNPTG, MRM2, DECR2, NDFIP1, PABPC4L, AGK, FAM168B, FAHD1, MORN4, ZNF174, CCDC121, NHERF1, ADARB1, ADAMTS19, PAK4, CLDN24, CSNK1D, REX1BD, AIFM1, DMWD, SP2, SACK1B, TANK, COG7, MCUB, PTPN4, RAC1, CARHSP1, TCIRG1, NOL6, MRPL43, PPP2R2C, SLC2A4RG, TBX2, PHLPP2, WDR47, IFT25, FAR1, CHST3, NTMT1, F12, PPP2CB, HTRA1, SKP2, CDC45, PPP1R18, PLAC8L1, HPS6, LZTR1, ABCB9, TMEM87B, AOPEP, ERGIC1, NTPCR, CREB5, ARL4A, RAI1, TCEA2, MAPK3, KIF15, RELA, PHOSPHO2, SPC25, CPSF4, KRIT1, TCP11L2, SGSH, TCTN3, MYH3, CDC14B, DAGLA, KLF13, TRAPPC1, DUSP6, RAB31, PIK3R1, NIPSNAP1, ANKRD16, ASTN2, TMEM179B, MYO16, GAPDHS, NLE1, AVL9, ACOT7, CPT2, CIAO2A, MED16, VRK3, BCL3, ANKRA2, SLC35H1, FZD1, RINL, AHCTF1, TMEM150C, RTN4IP1, TSEN2, TNFRSF10B, DICER1, TOMM40, SMIM22, JTB, HNRNPD, RIOK3, CDK5, CSTF2, MUC5AC, WDR20, ARV1, NTHL1, MAML1, TGM2, RTN3, WFS1, DHCR24, PRMT2IP, MTHFD1, FAM50B, SCAMP2, DNM1L, NPRL2, SORD, GNRH1, RNASET2, HYOU1, HPCAL1, MACIR, DEF8, COPS7A, CYP2C8, RBKS, FBXO7, XBP1, RFC3, RBPJ, ARHGAP39, SRSF7, PLXDC2, HDAC11, DAXX, SIRT5, ALDH7A1, GALNS, FLOT1, NDRG2, SEMA4C, POLG, CYBA, COXFA4L3, ZC3H12C, ARIH1, GON7, ZFHX3, GALE, ATP2A2, BAMBI, C1GALT1C1, SKP1, TMBIM4, RUVBL1, CERS5, H3C7, FN3KRP, LLGL1, SPEN, CSNK1A1, SCRN1, MKRN2, HSPA13, ZNF816, CCNYL1, GUCA1A, TM4SF19, RYBP, FDPS, SH3BGRL2, ISOC2, SSBP4, TIGD5, GLG1, GLOD4, FKBP1A, ACER3, COL11A2, MID2, CCNB2, JMJD6, CCNE1, USP30, GMNN, IKBIP, BLVRB, ALOX5AP, SERPINA1, MTPAP, XRCC1, SLC35E3, PHF20L1, SYCP3, CDCA3, KLHDC2, CFL2, PNKP, USP32, DPP3, COMMD4, PPCS, RCE1, FAM219B, OSBPL7, MOV10, EXD2, MCM7, TAB1, ZC3H12A, OSBPL1A, QSOX2, RCC1, PTK6, SLC20A2, REEP5, NDUFA13, COG2, LARGE1, CRCT1, THOC3, HIBADH, FAM193A, RITA1, SLX4IP, FEN1, GOLGA5, UCP3, ZBTB20, CLINT1, WDR5B, MATN2, SCN8A, MICOS13, BRPF3, POLR1B, TMEM256, NAT10, MND1, LACTB, PTGES3L-AARSD1, WASF2, RALGAPB, MPZL2, TMED2, RBM33, PPOX, CYB5A, C19orf12, BBS2, FNTA, MAPKAPK2, SURF4, FAAP100, EVL, ZNF280D, CDC42EP3, PDE7A, BROX, NET1, WRAP53, S100A16, FAM228A, HIPK3, DSCAM, ALKBH4, CPLANE2, TGFB2, SLX9, OCEL1, RAB27B, LIAS, STXBP5, TMEM97, AP3S1, FANCD2, SLC44A1, TIMM44, TYW1B, ZNF544, ZBTB5, CRY1, KEAP1, NUP153, UROS, S1PR3, STAT2, ATAD3A, IVNS1ABP, ASTE1, SERPIND1, PTPN6, NSUN5, SCAP, FIBP, MGMT, AK2, CCSER2, LRRC43, SPDYA, SLC25A10, FGGY, TSEN34, EPHX3, METTL1, DHRS4L2, MRPL18, RFX1, AKT1, HPRT1, MGAT2, CCNQ, UBE2D4, B4GALT7, ELP6, BTG3, SSC5D, BEND3, DCDC2, NFIC, FOXP1, CWC15, METRN, ZNF784, NAA15, MECOM, MLH1, FOXRED2, BMP5, LAP3, CENPN, METTL26, IFT38, SUV39H1, RXRA, ECI2, LRP8, HCRT, TRAP1, SMAD6, BRWD1, ACOT4, SEPTIN5, HOXC8, PABPN1, SLC30A3, NR1H3, ICAM1, ZNF773, SIGMAR1, FRY, KRT13, PNISR, COL28A1, ELF4, TSEN15, IL32, HEMK2, RBM14, CXADR, TANC2, THEM6, GSKIP, UBXN2B, DNAAF11, ASCL1, UBAC1, SERTAD1, BEX1, ALKBH6, STAP2, ABCA3, PACSIN1, RBM45, DPH5, GMPS, TMEM106C, INHBB, AUH, MCRS1, SLC29A1, EI24, FREM2, FARS2, COL22A1, RNF25, PEX11G, LAG3, TPRN, PRCC, PGAP2, ISOC1, FHL2, XYLT2, TIMM22, CPEB2, TMEM141, MAP3K6, ATIC, ADGRG6, TRMT1L, VAV2, ACSL3, TEX264, ATP8A2, GCLM, NUDT22, MAP4K4, LRR1, EFL1, ACAD8, GRTP1, SMYD4, NGDN, SDCBP, CDCA7, AGR3, MCM6, SLC35C1, LRRCC1, WDR41, NFKBIZ, FASTK, TEX19, ZCCHC7, LZTS2, SORL1, GLB1, SOD2, DHFR2, PGR, STX16, YY1AP1, MCM5, DMKN, NR3C1, PPFIA4, THEM4, CLK3, WIPI1, ELP2, S100PBP, PRMT6, DBN1, DYRK3, MTUS1, UGT2B17, GRB2, CENPB, NAAA, AAAS, JADE3, GSTZ1, RHOBTB3, DOCK6, LRWD1, PIP4P2, LONRF1, HOXC11, RMI1, PHF11, CLIC3, ZNF525, GUSB, GNA12, PRRT2, KMT2C, PARP6, GPRIN1, MAP4K2, MRPL17, STRBP, ZNF428, EIF4G2, ICAM3, FEM1B, STEAP4, SLC9A2, KRAS, HES6, GTPBP6, CNPPD1, LAMA3, SLX1A, APBB3, IFT43, IGFLR1, NGRN, PAPSS1, KIAA0513, STAU2, ESPL1, CCS, CASP2, DNAAF10, ACP2, KRT81, GATB, NSDHL, PRXL2C, PEX16, ADSL, FBXW9, SLC25A20, PLIN2, S100A3, LHX2, KDELR3, GALNT6, CHTF18, SF3A2, SFXN1, CRIPTO, RO60, TSEN54, TVP23B, KCNMB3, CDKN1A, GPS1, AP1B1, BEX3, RAB4A, NABP1, GJB7, CSPP1, NNT, PAQR6, TTC5, ABTB1, SLC26A1, RNF135, ZNF480, RASAL1, ELAPOR2, DOP1B, C21orf58, KCMF1, NMNAT1, POC1A, KHDRBS3, ARL2, DHRSX, BRICD5, FAM209A, CADPS2, GUCA1B, GRAMD4, MVB12B, PRSS23, ZNF74, CRELD2, ZHX3, PCBD1, TBL1XR1, RPS6KB2, MSH6, POLR3H, ERI3, SLFN11, UBR4, ERN1, BACH1, A4GALT, ZNF630, CAPN8, LSM2, TIMM8A, PDCL, CRYZ, OIP5, EEF1B2, SUMF2, ANKLE2, LMNA, RNF24, GCAT, CORO2A, KPNA5, RGS20, GRB7, CDCA4, GMPPA, LMCD1, GCC1, AMFR, CLDN23, UBR3, OXTR, MAST4, BRF1, MUC1, OPRL1, ILDR1, NUDT7, TIPE1, TLK2, ANO6, STMN3, ACSS2, DCAKD, NIT2, EIPR1, RGPD2, LPCAT3, ATP23, TRAPPC12, CAPS, MT1A, PRDM10, FRMD6, DNAH12, DCAF11, SUMF1, MARCHF2, JARID2, NFAT5, SPECC1, BDP1, TIMP2, IL33, XPOT, FAM168A, MRPS34, DCAF4, PCSK7, SLC2A10, MTARC1, ERLIN2, TBC1D15, FYTTD1, COL5A1, PMVK, BAG6, CYB5D2, NPIPB12, LUC7L, NR2F2, NAA38, HAUS4, GCNT1, MRPS14, RIDA, MLLT6, MLKL, TAS2R10, CD99L2, PPM1A, SKIC2, PAQR4, RRM1, NARS2, SGSM2, PMPCB, PRAG1, PRR14, ACAP1, CIPC, DHRS7, CYB5R1, USP24, CRACR2A, TRPM4, GCDH, BTBD1, PCYOX1, ZMIZ1, RACGAP1, MAFK, STRC, MPC1, UBE2I, SNU13, MYO5C, SLC66A3, DIAPH2, FILIP1L, MALSU1, CETN2, HMGCS1, KLRC2, ADISSP, TEDC2, JMJD4, GABBR1, PAICS, SLC45A3, PRNP, CHAF1B, CTC1, SPMIP6, SLC25A15, PAK1, ZMIZ2, RAPGEFL1, FZD7, LEO1, NSL1, PHKG2, C2CD5, RPL10, SRP9, ARHGAP35, HOXA5, KHK, CGGBP1, MCM3, SHC1, CAMTA2, ADAM15, CCM2, TXNDC11, RRP8, GEMIN6, DDX3X, OR8B12, ATN1, SMIM14, NCKAP1, TYMP, CTDNEP1, ING5, CANX, BNIP3L, LRRC26, MAF1, NUCKS1, PSMA2, UBE2D3, NEDD9, ALDH16A1, PA2G4, LIAT1, HS6ST2, BSCL2, TAF10, MRPL16, CTSK, NUP214, ST6GALNAC2, ETFRF1, CYP2R1, TSC1, TSC22D3, CALCR, POGLUT1, ZDHHC13, BLM, SPPL2A, MOCS3, PMS2, TMEM40, VPS37B, LRTOMT, POLQ, CUEDC2, TRUB2, INSIG1, GLMP, SENP2, KAT2A, FAM185A, TBC1D13, ADGRL1, CYTH1, ELP3, PRSS21, SMC2, SLC25A29, RAB24, PNPO, NUDT1, COMMD9, NPTN, BBS4, UBE2T, ALDH9A1, AP4B1, SH3BP2, FUCA1, PCED1A, GMCL1, BCLAF1, POLD2, SIL1, ELOVL3, LFNG, CDCA2, MANSC1, COG3, C1orf216, RNF103, AK4, TEX2, STARD13, UBQLN1, POLR3A, TUBG2, NAMPT, BOLA3, ILF3, BRCA1, NUCB1, FGF18, GLIPR2, NDUFA7, JADE1, QRICH1, ZMYM1, PTCD1, ARHGEF5, PARD6A, UBE2E3, CFAP298, NOS2, HYLS1, AGTRAP, PRXL2A, FSCN1, SMAP1, BORCS7, LRRC1, ITPR3, METRNL, GOLGA7, SNRNP25, PFAS, CDK5R1, ADAP1, CDK20, KLHDC8B, PTPRU, PRR15L, WARS1, POLE2, TRAPPC2L, THNSL2, YME1L1, HMGB2, NSMCE1, ARL5A, IP6K2, RAD54L, MTIF2, STX1A, GCSH, TMX4, TGFBR2, ACTRT3, CEBPG, SMARCD1, PRSS2, FAM171B, LYPD6, USP11, EID2B, PPFIA1, HMGN5, MCL1, CENPS, AKIP1, RRP7A, ATPAF1, TAP1, GTF2H3, ADCY1, KLF6, STAMBP, MTSS1, PANK1, EHMT2, GATAD2B, DNAAF19, PEA15, GPR75, FBXO9, STMN4, PTPA, C7orf25, RFXANK, RAB27A, FNBP1, DENND1A, LRRN2, MAP2K7, PDSS1, SLCO1C1, SPC24, E2F2, KHDRBS1, MATK, IGFBP5, AARS2, CEMIP2, APRT, ZBTB42, RNF20, FCSK, CROT, LAMTOR2, LRRC20, PTGES2, ACLY, LRRC45, MGLL, TPCN2, TFAP4, TAMM41, ING1, IQCK, SIDT2, LMTK3, ZNF704, RFC5, CMTM4, FAM3A, SFXN2, INCENP, SURF6, OGT, GGPS1, CYB5B, IFI27L1, NAGPA, PFKFB4, BCL2L13, TRAF3IP2, HS3ST3A1, ZNF143, HERPUD1, PRR5, INO80D, HAPLN3, MAP2K3, CSNK2A2, POLA2, HCCS, ZNF467, RAB3IP, AGAP1, CDK2AP2, PPP2R2D, NR2C2AP, GSTO2, AMT, SMAD3, ZDHHC24, STK35, SETD2, ZNF792, SMTNL1, CES2, MB, RASSF1, SETDB2, CNOT4, MTX1, CA2, PPIH, ZYX, MORN2, NOX3, C5orf22, CAMKK2, GBP2, CLEC4A, TMEM218, MMS19, ZNG1B, TMEM14A, CDC25C, HAUS1, KLHL5, KANK2, HENMT1, ATP6V0E2, OLAH, PKP3, SNRPD2, ISCA1, ARFGEF2, SPRY4, PSMB10, CEP41, PPT1, MLST8, PRPF6, SLC25A42, RHOG, RFC2, RALGDS, PRKCSH, CCNA1, DOK4, AKIRIN1, NOP58, MED27, WDR12, PLAUR, COLGALT1, TMEM70, COL18A1, DPY30, GATA2, NSUN4, CTNNAL1, KLK6, ERBIN, TMEM164, ZBED4, SATB2, GAS6, SLC12A9, TJAP1, ADAM17, MEGF6, GGCX, ZWINT, RRAS2, FAXDC2, DPP7, NKIRAS1, NPAS1, MAPKAPK3, PIGX, RIN2, CXXC5, SAR1B, ATPSCKMT, VWA8, HADHA, SRSF2, TMEM116, MRPS27, KDM5C, TMEM50B, SRRM2, TUBG1, NELFE, AIF1L, TIPARP, GATD3, ZNF837, INF2, WWP2, DTX2, NAGLU, PMM1, CNIH2, GYG2, TGFBRAP1, RAB9B, CLDN3, BASP1, SLC25A23, MON2, GEMIN8, HNRNPA0, JUNB, SHB, CITED4, OSBP, NXNL2, KICS2, CCDC24, ANAPC10, TRERF1, ZFYVE21, ZFX, IFT70A, NDUFAF3, DDIAS, NOP9, DIO2, GAA, DNMT1, SYNE4, RABEPK, PTGS2, PRIM1, FAHD2B, SLC25A11, EP300, AKAP17A, PTPRA, GATA3, MNS1, DNAAF5, ATP5F1A, TAPBP, NUDT6, YBX2, HAPSTR1, TMEM231, CEP78, HPS3, PLLP, KLHDC3, ENOX2, EMC1, NCAPG, ANKRD33, GID8, RP2, PLPP6, GCK, PHF19, UNG, TOR1AIP2, PRORP, TRIP13, COASY, OR2A42, DTNA, HOXA10, CAVIN4, ZNF274, RPUSD3, BRIX1, CHST15, CCDC106, ATRIP, COA5, PEPD, PRKCZ, AZIN1, TRIM45, MTA2, PDHB, CLK1, QARS1, TMEM219, COL4A1, TRIM27, GUCD1, LTB, DSCC1, PCDHB2, CDT1, MYPOP, DDX42, UBTD2, AMDHD2, FANCG, NUP210, EIF1AX, DCAF16, PNRC1, CENPP, VPS26B, USP13, PIGU, PIK3R2, MEMO1, PCF11, FANCB, PFDN4, MIPEP, RPS6KA3, C2CD4B, EHD4, DENND6B, ZFAND3, RNF19B, POF1B, NCAPD3, ACAD9, GRB10, ARHGEF2, MINDY3, PPIL3, MGAT4B, ARHGEF39, VAMP4, MCEE, PAN2, CHEK2, POLR2I, PRRG2, EEF1D, GPAM, CHURC1-FNTB, CDC42SE1, TSR2, DDX51, HM13, GTPBP3, ZNF839, HMMR, WDR18, HACL2, SLCO4A1, THOP1, CCNC, NT5C2, LGALS9, ZBTB3, RGL2, ADAT1, MON1B, USP34, FOXK1, APTX, ANKZF1, ARID3B, MYB, LDHC, PRPF19, DNAAF3, UBTF, CERCAM, CHMP4B, CTPS2, ERCC8, CINP, KRT19, MSANTD1, KIF14, DNASE1L1, EFR3B, ERP29, ATF2, CCDC93, MGAT4A, ADGRF4, POMGNT1, DCXR, GNG12, CYP19A1, ZDHHC18, ITGB1, ETFB, RCAN1, CEACAM1, CYB5R4, BZW2, ESR1, CBLL1, SLC4A7, ELOVL6, GMPPB, ZCCHC18, PPP3CB, ENDOG, CYREN, EP400, MED11, ALG8, PNPLA6, YPEL5, MRPL13, SDC4, SLC16A3, IL18RAP, AFTPH, RRM2B, HEXIM2, KLHL28, UTP14A, USP1, CAV2, SAE1, L3MBTL2, TMEM217, ZNF33B, CORO1A, CLDN15, PTPRF, ALMS1, SNX1, MSRB2, PPM1F, CWF19L1, ANAPC4, MAP1S, TEAD4, EBPL, CCDC17, CHLSN, GEMIN2, ATP6V1B2, CEP131, OARD1, PPT2, SMIM10L2A, ACOT9, VCX, OGFOD3, RABL6, ADAR, MYOF, TRAK1, SNRPA1, RPS2, ABITRAM, MMD, SAPCD2, KIF23, DUS2, KLHL8, THYN1, RAB15, C1orf53, PYM1, TADA1, IKBKG, ABHD2, TIPIN, ADCK1, SCARB2, ARID5B, MTMR14, RNASEH2A, RMDN3, GALK1, DCTPP1, MTR, LRCH3, TNK2, CAMTA1, EEF2K, SEC22C, POP7, BCL6, FERMT3, PREX1, RYR1, JMJD7-PLA2G4B, SMS, PTTG1, PCDH7, IMPDH1, DBI, GFRA1, CASK, PPP1R9B, MMACHC, SLC7A5, NCKAP5L, CYP4F22, TBCB, STAT3, TXNRD2, RALGAPA1, SYNJ2BP, ANTXR1, ENDOD1, PRRT3, WDHD1, SLC44A2, ADCY3, TMEM154, LMBR1, FRMD8, TFG, AP1S2, AHR, TRIM15, RAB11FIP3, H2BC21, TMEM144, IFI35, SNRPB2, PIK3C2B, FANCI, PLGRKT, DSN1, SLC24A3, P3H4, TERF1, RACK1, SYS1, SOX2, ECHDC2, MESP1, ALOX12, RYK, POLR1E, RAMP3, UCKL1, BRD3OS, MGME1, CEP83, TRPT1, IQCN, ROMO1, EARS2, PCYT2, UROD, RPP40, AGMAT, CTSH, ANXA5, SRI, SQLE, CSRNP2, GPNMB, ZFP69, CPEB1, GINS2, KLHL22, DEDD2, PDPR, PPIE, RMND5B, UQCC2, UNC93B1, FASTKD3, NXF1, HNRNPR, TTLL12, CYB561D2, PCID2, PIGC, SFN, BBS1, LRP5, FUBP3, ZHX2, CLN6, DNER, SMIM1, ZNF75A, EYS, ADORA2B, PIDD1, WDR81, YIF1B, CALM3, GEMIN4, NCEH1, ATP5IF1, ANKRD23, TCTN1, HIRIP3, PLA2G10, AKAP10, MDM4, NCLN, NCOR1, DLAT, RIOK1, FANCE, POMT1, BRD8, EFCAB11, ATP6V0D1, RFFL, TDP1, RNF38, RIMOC1, MPPE1, LSR, MRPL40, EDEM1, IFNAR2, WWOX, TPM1

Column: 12915_2021_1025_MOESM3_ESM.xlsx-Hypoxia_MCF7-Human_MCF-7_cells_-_unique_overinduced_genes_annotated_with_response_to_hypoxia_GO_0001666
Caption: are found to be uniquely overinduced in the relevant transcriptome dataset (Table 2, Table S**3**)  Additional file 3: Table S3. Functional annotation of unique overinduces genes annotated with stress response GO terms
Genes (11): AK4, ENDOG, TGFBR2, SMAD3, RYR1, TGFB2, NOS2, ADAM17, VHL, UBQLN1, RBPJ

Column: 12915_2021_1025_MOESM3_ESM.xlsx-Hypoxia_MCF7-Unnamed_1
Genes (12): SOD2, VHL, RBPJ, ENDOG, RYR1, SMAD3, UBQLN1, NOS2, ADAM17, TGFBR2, TGFB2, AK4
